Paper: PMC6853823
Source: Rummagene, which extracts columns of genes from supplementary tables. Genes are given as human symbols even where the study used another organism, and not in the table's order.

Column: CAM4-8-7032.nxml--Gene
Caption: act as ligands for cell membrane receptors, cofactors of enzymes and structural components of lipoproteins.**1**  Information and functions of human apolipoprotein familyAPOA1APOA2APOA4APOA5APOBAPOC1APOC2APOC3APOC4APODAPOEAPOHAPOL1APOL2APOL3APOL4APOL5APOL6APOMAPOOAPOJ
Genes (21): APOC4 APOL5 APOL6 APOC1 APOL1 APOA1 APOC2 APOL2 APOL4 APOD APOE APOO APOA5 APOA2 APOA4 APOB APOC3 CLU APOM APOH APOL3
